Source: Rummagene, which extracts columns of genes from supplementary tables. Genes are given as human symbols even where the study used another organism, and not in the table's order.

Genes (14): PIK3CA PIK3C2B PIK3CD PIK3R1 PIK3CG PIK3R3 PIK3C2G PIK3CB PIK3R5 PIK3C2A PIK3R6 PIK3C3 PIK3R2 PIK3R4
Column: 12862_2015_Article_498.nxml--Gene_name
Caption: (PIs). They are involved in many critical cellular processes such as cell survival, angiogenesis [**1**]  Nomenclature of the 14 human PI3K proteinsPIK3CAPIK3CBPIK3CDPIK3CGPIK3C2APIK3C2BPIK3C2GPIK3C3PIK3R1PIK3R2PIK3R3PIK3R5PIK3R6PIK3R4

Paper: PMC4617754
